Source: Rummagene, which extracts columns of genes from supplementary tables. Genes are given as human symbols even where the study used another organism, and not in the table's order.

Genes (20): TRIM27, ULBP2, S100A2, APLN, SST, UCN2, GUCA2A, INHBA, INSL5, GLP2R, FGFRL1, SLC10A2, ZC3HAV1L, CHGA, ESM1, PYY, MET, CNTFR, CHP2, BMP3
Column: 12885_2020_6799_MOESM3_ESM.docx-0-Genes
Caption: genes were downloaded from the ImmPort database. Based on DE genes and immune-related genes, **3**  Additional file 3: Table S3. The top 10 up-regulated and down-regulated DE immune genes

Paper: PMC7204296
